Paper: PMC11794328
Gene lists read by software from the paper's tables and supplementary files (Rummagene). Names were converted to human gene symbols, whatever the organism studied; row order is not kept.

Column: fphar-15-1470931.nxml-TABLE_2-Gene_symbol
Genes (17): MPZ PIK3CA COL7A1 POLG GNAS GLB1 NF1 CTNS COL2A1 BRAF TP63 HEPACAM KRAS CTSC FGFR2 CLCN5 NOG

Column: DataSheet1.pdf-0-Unnamed_2
Genes (11): ZIC2 TGIF1 NEB NODAL FOXH1 APC DISP1 SIX3 COL7A1 CRIPTO GAS1
